Paper: PMC6197736
Gene lists read by software from the paper's tables and supplementary files (Rummagene). Names were converted to human gene symbols, whatever the organism studied; row order is not kept.

Column: main.nxml--Gene
Caption: and normalized against glyceraldehyde-3-phosphate dehydrogenase (GAPDH) gene expression. The primer details are presented in **Table 1**  Primers for quantitative polymerase chain reactionANPBNPβ-MHCCollagen ICollagen IIICTGFIL-4IL-10TGF-βGAPDH
Genes (6): CCN2, GAPDH, IL10, IL4, NPPA, NPPB
